Paper: PMC12464303
Gene lists read by software from the paper's tables and supplementary files (Rummagene). Names were converted to human gene symbols, whatever the organism studied; row order is not kept.

Column: 41598_2025_Article_18166.nxml-Table_1-Unnamed_0
Genes (7): IL13, IL17A, IL33, IL4, IL5, IL6, TNF
